Gene lists read by software from the paper's tables and supplementary files (Rummagene). Names were converted to human gene symbols, whatever the organism studied; row order is not kept.

Genes (38): SOX6, SIX3, IGF2BP3, SYT9, A2ML1, IL12RB2, HORMAD1, MSLN, POU4F1, VGLL1, SIRT5, DLX2, KLK6, CLOCK, KRT16, ELOVL4, FBN3, SOX8, KLK5, LEMD1, KLK7, STAC, OPRK1, COL22A1, PKP1, GABBR2, TDRD6, MAP2, LOXL4, RNF150, MIA, CYP27C1, KCND3, EN1, HRCT1, CT83, GFRA3, NDRG1
Column: 10549_2021_Article_6328.nxml--Gene_symbol
Caption: 40 DV genes that were consistent in both the Nagel and Larsen datasets (Table **2**)  40 consensus significant BRCA1-associated variable genesMAD ratio(95% CI)A2ML1AFAP1-AS1CLOCKCOL22A1CT83CYP27C1DLX2ELOVL4EN1FBN3GABBR2GFRA3HORMAD1HRCT1IGF2BP3IL12RB2KCND3KLK5KLK6KLK7KRT16LEMD1LINC00839LOXL4MAP2MIAMSLNNDRG1OPRK1PKP1POU4F1RNF150SIRT5SIX3SOX6SOX8STACSYT9TDRD6VGLL1

Genes (332): SMC3, SOX17, ZNF383, RORA, SP2, ZBTB4, NRF1, SAP30, MBD4, VDR, HDAC6, TP73, ZNF600, RFX2, HNF1A, GLIS2, BRF1, TBP, ZNF35, RELA, TFE3, MAFK, KDM5B, GABPA, ZBTB7A, ATF1, DRAP1, HSF2, ZNF436, NR2F2, HOXA6, ZNF263, FOXP2, ZNF211, AHR, HOXA5, E2F1, RXRA, ZNF121, TEAD4, ELK4, CTCF, AFF4, ZNF304, ZEB2, BMAL2, GATA2, CDC5L, SIN3A, CHD2, ZNF134, STAT3, MEF2A, MIER1, ZNF561, NCOA1, MYBL2, MTA3, TP53, ETS2, ZNF548, ETS1, NFATC4, SRF, KLF4, WRNIP1, NR2C2, ZEB1, NFKB1, SATB1, MIXL1, CREB3L4, ARNT, PDX1, E2F2, TCF12, ARID2, ZNF480, NELFE, MYCN, NFE2L2, SMARCC1, TFAP2C, SMARCA4, DEAF1, CREBL2, ZBTB18, SIRT6, HSF1, NFE2, TAF7, CREM, USF1, NFIC, ZBTB48, BACH2, ZNF281, FOSL2, ELF2, ZBTB33, LHX2, THAP1, ETV4, BACH1, KLF10, TAF1, UBTF, SETDB1, ZNF217, JUND, ZSCAN20, GATA3, YBX3, NR3C1, ZNF322, HOXD9, MYC, NFKB2, STAT4, MYNN, RB1, ELF1, ZNF45, MYOD1, FOXA2, BRCA1, ZNF639, ZFHX3, PAX5, ZNF641, CTBP2, SIX5, ZNF140, TRIM28, NFKBIA, HOXA4, IRF1, USF2, CREB1, ATF5, HNF4G, NR2F6, RUNX3, MAX, IRF3, AR, NCOR1, RFX1, E2F8, ELK1, ZNF623, ZNF341, ZKSCAN3, RAD21, TCF7L1, POU2F2, ZNF133, FOXM1, PPARG, POU5F1, BATF, HDAC1, FOS, CHD1, HNF1B, PHF8, MAZ, RCOR1, PPARGC1A, ZNF350, HNF4A, MAFF, POLR2A, EPAS1, ZNF419, CREB3L1, CEBPB, SMAD2, HMGN3, TP63, MEF2C, ZZZ3, ID3, SMARCB1, ZNF567, HIC1, NR4A1, KDM3A, ZNF260, ZNF250, CCNT2, SUZ12, ARID3A, BCL6, GATAD2A, SMAD4, EBF1, ZNF770, MEOX2, TBX3, NONO, EGR1, RELB, HINFP, PRDM1, NFATC3, ATF2, ZNF792, SREBF1, XBP1, JUN, ZNF143, MXI1, PBX2, EBF3, ZIK1, SPI1, RBBP5, ZNF613, BRF2, PBX3, ZNF287, TEAD2, ATF3, KLF6, GATA1, NANOG, DBP, STAT1, STAT2, JUNB, FOXO3, ZSCAN31, ZNF33A, HES1, TCF7L2, SALL2, ZFP82, HIVEP1, STAT5A, FOXO4, ZNF274, GTF3C2, TAL1, HDAC2, FLI1, ZBTB11, ZNF41, ZNF2, HIF1A, HDAC8, TFAP2A, MYBL1, ZNF789, POLR3G, MSX1, TBL1XR1, DDIT3, FOXO1, MLX, CBX3, IRF2, ZNF189, ESR1, NFATC1, ELF4, SP4, MTA1, E2F6, WT1, SP1, FOSL1, E2F7, CAMTA2, TCF3, ZNF224, KLF7, ZNF565, ZNF449, BCLAF1, MYB, HEY1, ESRRA, KLF11, EZH2, NFYA, POLR3A, SMARCC2, GTF2F1, RFX5, CREB3, GLI3, BHLHE40, ARID1A, ZKSCAN1, BDP1, ZNF197, ZBTB14, FOXA1, BMAL1, ERG, ZFP28, BCL11A, EP300, PPARA, E2F4, YY1, BCL3, NR3C2, TRIM22, ARID1B, SIX4, ID1, ZNF146, PML, IKZF1, REST, TFEB, SUPT20H, KDM5A, GTF2B, MAFB, NR5A2, RARA, ETV6, JDP2, NFYB, IRF4, CEBPA, ISL1, TARDBP, HOXB4
Column: 10549_2021_6328_MOESM2_ESM.xlsx-ChIPseq_associations-TF
Caption: Supplementary file2 (XLSX 154 kb)

Genes (331): PHF8, ZNF189, ZNF613, MAFK, RFX1, UBTF, ZEB1, BDP1, ZNF565, ZNF383, CEBPA, PAX5, IRF2, WRNIP1, RUNX3, POU5F1, ZBTB18, ZNF274, SIN3A, ZIK1, EP300, BCLAF1, SMAD4, CREB3L4, MAX, MAFF, NCOA1, FOXM1, NFYB, LHX2, CREBL2, NFKB2, MYBL2, PPARA, POLR3G, E2F6, E2F4, E2F8, PDX1, BCL6, GTF2F1, RARA, RXRA, CBX3, RB1, RAD21, SRF, ZBTB14, TP53, MIER1, ZNF419, ZKSCAN1, ZNF639, ZNF45, ZNF143, MLX, ZNF41, EGR1, ARID3A, YBX3, MYBL1, EBF3, NFATC4, NFKBIA, ELF2, ATF5, CREM, SMC3, USF1, RFX5, ZNF287, MXI1, NR3C2, TEAD2, TCF12, CHD1, TBL1XR1, GATAD2A, PPARGC1A, ZNF217, SUPT20H, NFE2L2, E2F1, BATF, ZNF792, GTF3C2, ZNF121, MYC, WT1, JUND, CTCF, ZNF140, ZSCAN20, THAP1, ZNF197, ZNF567, ARID1B, NR4A1, HINFP, BMAL1, HSF2, EPAS1, ZNF133, REST, NFATC1, ZNF35, FOXA2, SMARCC2, TRIM28, ZNF250, AHR, DRAP1, ZBTB11, ZNF623, NELFE, NRF1, PPARG, GATA3, RCOR1, HES1, HOXD9, TRIM22, CTBP2, GATA2, SP1, TAF7, HIF1A, ZNF789, GLI3, BRF2, ZNF341, ZNF770, SUZ12, SALL2, GLIS2, HDAC8, ELK4, KLF4, NFIC, EBF1, SATB1, ERG, ZBTB7A, DBP, ZNF641, STAT5A, MEF2A, NONO, ESRRA, STAT2, BRF1, ZBTB4, ZFP82, MSX1, PBX3, SMARCA4, ZFHX3, HDAC2, CCNT2, ATF3, MBD4, BRCA1, JDP2, NR2F6, GTF2B, ELK1, KLF11, FOXO1, POLR2A, ELF4, RORA, HOXA4, ZSCAN31, HOXA6, FOXA1, MYB, HSF1, TP63, ATF2, VDR, TFE3, RELA, TCF7L1, GATA1, ZNF263, HNF4A, FOSL2, YY1, MTA3, FOSL1, TP73, SIX5, ZEB2, ATF1, CAMTA2, MAZ, TCF7L2, ISL1, NR5A2, ZNF146, ZNF350, TFEB, ARID1A, HOXA5, MTA1, IRF1, RELB, JUN, KDM5A, BCL11A, BACH2, FOXO3, ZNF480, ETV4, SREBF1, FOS, HIC1, HDAC6, SMAD2, BACH1, ZNF600, RFX2, ZBTB33, ZNF211, BMAL2, EZH2, CREB3, MEOX2, NFATC3, TFAP2A, ESR1, SP4, TBX3, SIX4, AR, ZNF2, ARID2, ZNF224, STAT1, SMARCC1, E2F7, IRF4, TAF1, NR2F2, SMARCB1, NFYA, HEY1, ZNF436, STAT3, HDAC1, HOXB4, NR3C1, TEAD4, CEBPB, PBX2, ZNF134, CHD2, ZNF561, ELF1, CREB1, HNF4G, KLF6, TFAP2C, CDC5L, SOX17, CREB3L1, ZBTB48, HMGN3, KDM3A, NANOG, DEAF1, DDIT3, XBP1, POLR3A, KDM5B, SAP30, HNF1A, BHLHE40, IKZF1, JUNB, BCL3, HIVEP1, IRF3, ARNT, ZNF281, ID3, ETV6, ID1, SIRT6, FOXP2, ZNF260, TBP, ZFP28, FOXO4, NCOR1, NR2C2, MEF2C, GABPA, ZNF322, USF2, ZNF548, STAT4, TAL1, PRDM1, PML, MYOD1, ETS2, TARDBP, KLF10, POU2F2, E2F2, RBBP5, ZNF33A, MYCN, ZZZ3, SP2, KLF7, MIXL1, MAFB, ZNF304, SETDB1, FLI1, AFF4, TCF3, MYNN, HNF1B, NFKB1, ETS1, ZNF449, SPI1, NFE2
Column: 10549_2021_6328_MOESM2_ESM.xlsx-TF_ranks-TF
Caption: Supplementary file2 (XLSX 154 kb)

Paper: PMC8357684
